Source: Rummagene, which extracts columns of genes from supplementary tables. Genes are given as human symbols even where the study used another organism, and not in the table's order.

Genes (5): ZNF408 LRP5 CFTR KIF11 SLC9A3
Column: medi-104-e42702.nxml-Table_5-Mutated_gene

Paper: PMC12303485
